Paper: PMC6478926
Source: Rummagene, which extracts columns of genes from supplementary tables. Genes are given as human symbols even where the study used another organism, and not in the table's order.

Column: 41467_2019_Article_9667.nxml--Unnamed_1
Caption: showed that a GST-ATG16L1 chimera containing the WDD as annotated in sequence databases (residues **3**)  Selection of proteins that play a direct role in the regulation of inflammatory and/or innate immune signaling pathways (Uniprot annotation)IKBKG/NEMOPRKCDTRAFD1STINGTRIM25RIOK3ISG15
Genes (6): TRAFD1, ISG15, TRIM25, PRKCD, RIOK3, STING1
